Source: Rummagene, which extracts columns of genes from supplementary tables. Genes are given as human symbols even where the study used another organism, and not in the table's order.

Genes (12): USP38, RNF185, TRIM26, RNF34, MARCHF8, RNF26, TRIM40, AMFR, RNF2, TRIM23, USP19, TRIM21
Column: fcell-07-00392.nxml--Modifying_enzyme
Caption: the innate immune response and the tools that are available to study these chains. **Table 1**  Overview of the functions of atypical ubiquitination and the associated E3 enzymes and DUBs?NEMOSTINGBeclin-1RIP1NEMO and Rhbdd3TRIM23TRIM26RIG-I and MDA5MAVScGASTAK1ASK1TBK1STAT1

Genes (8): TRIM26, MAP3K5, MAVS, TRIM23, IKBKG, STAT1, STING1, TBK1
Column: fcell-07-00392.nxml--Substrate

Paper: PMC6987411
